Paper: PMC10106989
Gene lists read by software from the paper's tables and supplementary files (Rummagene). Names were converted to human gene symbols, whatever the organism studied; row order is not kept.

Column: EMBJ-42-e110597-s014.docx-0-CD8a
Caption: UMAP (Uniform Manifold Approximation and Projection) analysis of CD8+ T‐cell activation gene signatures (Table **EV2**)  Table EV2  Click here for additional data file
Genes (28): BTLA, CBLB, CD5, CD69, CXCR3, DGKA, EOMES, GNLY, GZMA, GZMB, HAVCR2, ICOS, IL15, IL1B, KLRG1, KLRK1, LAT, LCK, NFATC1, NKG7, PDCD1, PRF1, RASGRP1, SIT1, SLAMF6, TBX21, TOX, ZAP70

Column: EMBJ-42-e110597-s007.docx-0-TOX
Caption: lungs overlapped with significantly elevated expression of T‐cell exhaustion markers (Fig EV5G and Table **EV3**)  Table EV3  Click here for additional data file
Genes (61): ACP5, BST2, BUB1, CCL4L2, CCNB1, CCR5, CD27, CD2BP2, CD38, CD63, CDCA8, CDKN3, CKS2, CTLA4, CXCR6, DUSP4, ENTPD1, FAM3C, FCRL3, FKBP1A, FUT8, GALM, GBP2, GOLIM4, HAVCR2, HLA-DMA, HLA-DRA, ICOS, ID3, IFI35, IGFLR1, IRF4, ISG15, ITGAE, ITM2A, LAG3, LYST, NAB1, NCAPG2, NDFIP2, OSBPL3, PARK7, PDCD1, PHLDA1, PRDM1, PTPN11, RAB27A, RAD51, RGS2, SEMA4A, SIRPG, SNAP47, SNX9, STAT3, STMN1, SYNGR2, TIGIT, TPI1, UBE2F, VCAM1, WARS1
